Paper: PMC9509280
Gene lists read by software from the paper's tables and supplementary files (Rummagene). Names were converted to human gene symbols, whatever the organism studied; row order is not kept.

Column: DM2022-8168517.nxml--Gene
Caption: the results regarding the differential expression status of five TFs in the same dataset (**Table 4**)  The ROC values of five TFs in each of the three datasetsHOXA9SPDEFFOXA1E2F1PGR
Genes (5): E2F1, FOXA1, HOXA9, PGR, SPDEF
